Source: Rummagene, which extracts columns of genes from supplementary tables. Genes are given as human symbols even where the study used another organism, and not in the table's order.

Genes (2157): YTHDF1 KCNN1 OTOS PIP4P1 IFTAP HOXA3 CHRNA2 CHRNA5 PARP4 UTP3 CLIC5 ENHO MMP9 DSP KMO ADGRG5 PTF1A KCNC2 MRPS22 CNRIP1 NTN1 NET1 CA4 EXOC3L1 CTNNB1 HOXC8 HRH2 COQ2 DYDC1 GNA14 PLEKHA7 BARHL2 TMC8 ITGA9 NELL1 ARID3C ZNF593 PFN3 NPTX1 RTL5 NDUFA9 OAF FBXO7 PRKCZ ZHX2 BMP1 PPFIA1 RFPL2 LRRC38 GALNT14 ZNF548 MON1B LRATD1 USP48 CHD1L BHLHE23 ADAR MPP2 GABBR2 SACK1G MT1B EMX1 SMG7 BMP3 SLC8A3 RWDD1 DMTN CTCFL BRINP2 SLC30A2 JADE3 DIRAS3 WNT11 ADGRL2 FLT4 SYNGR3 NTSR1 HLF STC2 CACNA2D3 SNRPF HRH3 FAM91A1 PIK3AP1 GPR12 MAP6 BRD3 CELF5 NREP NR2F2 POGZ MALT1 STAT1 CACNA1D PMEPA1 TEX12 SUSD1 SPOCK1 DIS3L2 DGKK ZNF287 OVOL1 CIMAP1B PLXDC2 CYYR1 SPDL1 RNF148 COLEC12 ZDHHC23 FST ABTB3 LRCH2 SIDT1 DYNC1I2 PLPP2 FGD6 DACT1 KCTD18 SRSF6 ZNF322 SPAG6 PENK KIT PIANP A4GALT FGFRL1 KRTAP12-3 MRAP2 ARHGAP29 RNF145 RPL31 CNFN TTK KRTAP10-2 HLA-C MED12L CAB39 FHOD1 SLC38A7 NKX3-2 MYH14 TMEM41B AGAP4 MAPK15 HOXA13 APLF E2F8 ZNF624 TPST2 XRN2 FZD8 CENPV SLC9A5 OXCT2 ZFHX3 SMURF1 IQGAP2 KRTAP10-12 OTULINL GLTP RTKN KCNH1 HS3ST3B1 NKX2-3 HLX SCN5A SMARCA2 GPR78 MCEMP1 RSPO3 SMARCAL1 QRFPR ZNF678 TANGO2 SLC67A1 UQCRQ RGPD5 CDH22 BOLL ASTN2 CTSV SLC48A1 INSIG2 TP53INP2 LRFN2 ASNSD1 UBE2E2 CALML5 DEGS2 BICDL1 RHOBTB1 GPM6B RNF44 POU2F3 LCLAT1 RAB21 CHIC1 RASSF1 ROBO3 DNAH7 RBM11 TEAD4 MRPS33 NDUFV2 CCDC167 NKRF TFAP2A RPL29 ESAM ATXN10 FGF3 PTGES2 RFC4 RUNX3 PGS1 RNF152 MYB KCNMA1 FRMD1 KLK13 RRAD GPR87 CCDC32 VIPR1 HHEX TOMM7 RSL24D1 DKK1 SLC39A14 ATP6V1C2 TOR4A TNFAIP2 FN1 KRTAP10-6 IRF8 PSMD6 ATP1A3 NME9 HS3ST4 CDK5RAP3 HOXD9 CEBPA SFRP1 PHACTR3 SOCS3 FAR1 SLC8B1 BAIAP2L1 MITF TMPRSS2 FXYD7 FNDC9 KCNB2 GRB2 NOC3L UGT8 MECR ISOC1 PLA2G7 NOG RIPOR2 ALX3 CACNA2D2 MYOD1 LRBA HOXC9 TMEM163 CNTNAP3 COPS6 MRPL44 ELANE ZNF543 LCA5 SMTN PCSK2 BBS4 GINS3 GDF7 GET1 C1orf210 CNTN1 PLA2R1 BLOC1S4 PTPRU KATNBL1 ANTXR2 SBSPON SMPD3 DNAJC22 ETAA1 PRSS50 STXBP2 LRRC4C ABCG1 SLC7A10 PRRX2 MYH11 GPR26 TMTC2 CGB7 GBX2 DCDC1 OTOF IRX4 CSNK2A2 CDC42EP3 CNNM2 PES1 CDH15 KCNG1 HAND1 NPAS4 LYPD5 SLIT2 CLCF1 THY1 SH3PXD2A NHS ANK1 CDK5R2 TRPM5 KCNK13 GFI1 SENP7 RAMP2 USP14 EIF3H KRTAP12-4 KRAS SERTAD4 TRRAP SLFN13 ZIC5 SH3GL2 GHITM PITRM1 TEX47 ADRB1 FYRD1 MCU IL20RA IGSF22 CMTM8 EMILIN2 FAM81A MRPL33 USP6 ALKBH3 DHDDS SNCB LHX4 PDE3A SCUBE1 IL15RA ING3 IRX1 NR4A3 LIMS2 UCP1 P2RX3 RASA1 EVI5L MAFK CSNK2A1 LSMEM2 AP2B1 ADAP2 CD151 NUP35 TNFRSF12A COA3 PSMD3 ZNF551 DEUP1 ZNF804B DMKN ZPBP2 ZNF121 TTBK1 CPZ PACSIN3 SUPT20H AMOT TBCEL RGS10 TTC14 LMO1 FZD5 TRPC3 CALCA CYLD DUSP22 FITM2 AFF3 LAMP2 DEK C8orf33 WIPI1 UTP20 NKD1 RASSF7 CLDN1 GPRIN1 ZNF223 LINGO1 ALX4 BEND4 TMEM171 CLDN20 TAFA3 INSM1 KRTAP10-9 SDHB TUT7 CTNNBL1 C2CD4B HYLS1 MAPKAPK2 CGREF1 ZNF618 MGST3 NPY5R ELOVL5 DUOXA2 ZNF202 DBT WHRN PDE5A DNAJC18 MDGA1 BCOR RPS6KL1 DOCK9 PGRMC1 ECEL1 LMAN2 SFXN1 ACTR10 PPM1A CA7 HOOK1 ARL13B RALGPS1 CFAP263 MED31 CLEC11A SELENOM ATP12A LRP8 SKAP1 LHB PTPRB PINK1 ADGRG2 CHCHD6 CHST1 NPC1 INSM2 SDHC APBB1IP RFC3 NDUFA8 ALOXE3 FADS6 CYP26B1 FAM43B ZRSR2 KDM1A PTGER2 FAM78A SPESP1 PRAME DNASE2 BAHD1 ABR PRSS16 PODN P4HA2 TAL1 SH2D3A TSPAN12 HAS3 RET ZNF281 DYNLT3 TLL1 NOL3 FBXO34 FOXA1 KLHL20 DUSP19 SHISA2 KCNJ12 RUNX2 EGFL8 ANXA2R SELENOK DUSP3 CFAP65 KCNE3 GINM1 BMS1 WNT9A MLXIPL ANO5 OGDHL TAF1C MXRA5 FUT4 ZBTB43 FXYD5 PCSK6 KDM5C HMGN1 GOLPH3L GLT1D1 CYFIP2 USH1C LIN28A EIF1AX COL20A1 DCUN1D5 AQP5 CEP152 SF3B5 UTP23 NDUFA10 SUSD4 DLK2 PDE4A GPC3 MB21D2 LST1 GDNF UROC1 ATL2 GTF3A TNFRSF8 COL27A1 OCA2 FOXQ1 BCL2L11 NEFH ZNF597 FASTKD4 CLDN6 OR2A42 SLCO4A1 ASTN1 APEX2 MAML3 LHX6 GRID2 SFTPC GJB6 HS3ST2 FNDC1 KCNC3 NPAS2 NRN1 EPHB1 GSTP1 CCDC93 IRAK3 FOXA3 PTGDR MCOLN3 GABARAPL2 TRAPPC5 GALNT12 IGFBP6 SNAI1 VWC2 DLX6 PRKAA2 ZNF185 ALMS1 MED6 PCOLCE2 PARP8 TTLL11 GRHL2 MYBL2 CTPS2 IL27RA HBQ1 RALBP1 YIF1B PPID TMEM128 AMDHD1 PIP4K2A ARHGEF10 CEP55 SIRT5 RPP30 BIN1 UCHL1 FGF8 HOXA6 UMPS HLA-B CD40 GUCY2D RXFP3 OLFML2B TTC1 RBP4 ACTA2 C12orf43 EDNRA TM6SF1 PDCD5 ICOSLG PPP1R1B AARS2 SNAI3 PLEKHA1 SGPP2 PFKFB1 EZH1 REL AREG LRFN5 ABHD6 BMP6 ATOH1 UBR2 MIOX ZC3H13 NFE2L3 DPYSL5 MINDY3 DLX4 CADM4 KLK1 S100A11 GLCE FBXL7 KCNG3 PFKM EPHB2 SS18 PELO KNDC1 PFDN4 PRDM2 TBL1X VIPR2 ERI1 MSI1 SIX2 FOXB2 FADD BEND5 MED9 KRTAP5-11 CYB561 MRPL16 RNF7 SYT3 CMIP PPL SEC24D MKS1 MEGF11 C12orf42 KCNH3 GCNT1 WNT2B SHOX ATRN ABCA3 GPR17 ZNF518A KRT19 TXNDC5 PGBD2 C2orf78 CDK8 IL18 SMAD3 MYOCD PSMD8 KCNN2 SMAD2 OR2A7 KIRREL1 SEC62 GBGT1 CNGA4 TGFBR2 CREBRF PROSER2 BSND VAX2 PUDP PEX7 SAMD11 KCNG2 MEIS1 GRIN1 DSTYK PPP4R4 RGS9BP GPATCH2L XPO7 ADAMTS2 MSX2 AFTPH ADA NUCKS1 CACNA1E PSMC1 SYT6 PAX3 TMED3 SPTY2D1 ERC2 GMPR SLC39A8 IMPDH1 GNAL GALNT10 KIF12 CRACR2B KCNIP3 NGF TMEM176A DIPK1A CD300A POLR1G BARHL1 HOXB9 HS3ST6 FBXW8 BMP2 MRPL3 TTC22 CST6 ZDHHC7 SLC5A5 MEIS2 AKAP13 H2AB1 SLC27A2 CHST15 GALR1 FDXR FRMPD1 GRHL1 IGF2BP1 ATP2A3 ARF1 PLEKHG6 TBX1 SLC38A5 NDUFS4 PRSS12 RTN2 AP1S2 LAMA3 MAGED2 KPNA1 GNAS UTS2R WLS NDRG4 GRIN3B RGS14 CDKN2A ADRA1D GOLGA7B CEP170B IRAK1 MFAP2 ENTPD6 LRTM1 CLDND1 SLC6A5 SLC8A1 SLITRK5 MMP24 FAM204A SATB2 KRTAP10-7 CHMP7 CUX1 PRRX1 OVOL2 CDK2AP2 NDUFB11 STK39 MAN1A1 MYO7B MED7 ENTPD7 SPINK2 CNIH3 GLRX3 H4C16 HILPDA THBD SCMH1 MICU2 SFXN3 EMX2 EFHD1 SCP2 SEC23B ADD2 TMEM184C EGLN1 CLDN5 TMED9 GEMIN6 TLCD4 NPPC SLC9A2 RBMS1 TBXT ACVR1B KPNA5 FBXO48 TRIM71 NTN4 RPA2 ADAMTS17 TDRD7 PRKCQ IGF2 SERINC3 SPIB MLPH LMAN1 SOHLH1 USP44 PAX9 OTOP2 STOM F8A1 FNTB ADRB2 WDR33 YKT6 SPINT1 HBA1 BTN1A1 NDUFB6 PRR15 ZFP37 PODXL2 SLC38A10 FAM163A NDRG1 KCNK12 VILL RAI14 BMP4 F8A3 JAM3 TDRD10 COX7C ADAMTS14 KCNA4 DIPK1B OTOP3 PSMC2 BDP1 BIK RIBC2 MRFAP1L1 SLC35A1 EDN3 HAND2 SESTD1 ZNF385A KRTAP10-10 SERPINB8 NFIL3 IRX6 ATP7B P3H2 RAB3C LYSMD3 GNAI1 DSG2 TLR2 WDR48 ARHGAP27 PAK1 KIRREL2 LBX1 KANSL3 PDZD8 OPRD1 KRTAP12-1 MNAT1 STK38 CYP1B1 NFATC1 LSR CSMD3 NAA30 GJC1 NRDC G0S2 GLS2 NAGK ZUP1 LRRC26 NOL4L RCC2 PMAIP1 MYRIP WT1 COG6 ERICH1 ANKRD46 STAMBP MFAP5 WNT9B CLDN7 SLC25A23 ADM2 DYNLRB2 SHE ADRB3 ACR KLK8 AHNAK RPUSD2 SECTM1 GAL GPR3 ADCYAP1R1 JADE2 KLHL8 NPR3 GARIN6 SLCO5A1 STEAP3 REEP1 DCTPP1 GPR139 H2AB3 CITED1 ATXN7L1 DNAJC6 HIGD1A DRD2 PRIM2 SLC60A1 CELF4 PLRG1 CYP26C1 TMCC2 CYP2U1 SLC6A7 SNRK DNAJB6 ATF3 ENPP1 BARX1 ZNF746 RASL11B ZNF175 DNAJC19 SGPP1 LARS2 SEMA3F FAM167A LDLRAD4 PGAM1 KRTAP10-4 ZNF232 AATF ATG14 SERPING1 PSD2 EDARADD GJD2 CRTAC1 GDF6 TUBA4A PDK2 IRX3 NXPH2 P2RY14 CRLF1 CELF3 DUSP2 NKX6-3 MAGI1 UPF2 CD47 DNAJC24 SLC30A3 KCNH4 MSX1 DUOXA1 ABT1 DACT2 UBAC1 ULBP1 CDH23 KRTAP10-3 TES MOCS1 WNT3 EIF2B5 LGI3 KCNAB2 PINX1 LEPR XYLT2 ZNF484 ETS2 ZC2HC1A UBLCP1 C10orf71 PARM1 FMNL1 HEMK2 CRY2 ZDHHC13 ERO1B ABCC8 TSC22D3 UACA PDE4B IFT54 QSOX1 NAF1 PMP22 HOXA5 GSPT2 STXBP1 FOXF1 LHCGR HLA-F MYO3A B4GALNT3 CLK3 NIPSNAP3A MTMR6 RASGRP1 ALKAL2 PITX1 P2RY13 LTO1 FGF14 TRAPPC8 CCND1 ANKS1B AKAP3 FGF10 GSTO1 SRPRB MLNR TACC2 HBS1L RASGEF1A PAQR5 IRF4 EED LRIG3 DNAJC11 TRAM1 STX3 ZNF180 KCTD16 EXD1 ABHD4 ZNF503 UPF1 RAD21 MECOM CXCR6 ARHGAP6 FLT1 SIRAL2 DACH1 ARB2A CPLX3 EPCAM PDE4D GABRB1 GPR160 HDAC8 PAK5 PTPRK ETV7 PPP5C METTL22 SBF1 TMEM132D ASCL1 MYO1F RBBP6 RGL3 COPS7A PDE4C ATR NFKB2 CYP24A1 FBXO21 IRF1 GATA3 DOCK5 IGSF21 FXYD6 ESRP1 PTPRE IRX2 CCBE1 RNF32 GNAZ OAT DNAAF1 FLI1 WNT3A DOCK3 CARD6 GNL2 NEFL ZDHHC2 FKBPL RAB20 TCERG1L AIFM3 WRAP73 CFAP61 EBF3 HRC GLO1 CNTD1 ZMYND15 ST8SIA2 WNT5A TIMM21 SMC1B CRBN ARMCX2 TSR3 SOCS2 PDE10A CLTA HPGD ACSF3 SHOX2 TCEAL8 ATP5MC2 RPL5 FSTL4 VAPB GUCY1A1 CMTR1 SSTR3 KANK4 PRAP1 B4GALNT2 BCL11B CYP4F22 HSPB8 FSTL3 KCNQ2 DTNBP1 TXLNG OPRL1 CHCHD7 CMTM7 SLC16A11 BCL11A PNPLA5 LONRF3 NPNT PIP5KL1 MECP2 MAFB NHEJ1 VGF ZDHHC9 EPHB3 PRDM14 MICB TLE1 KCNA1 GCKR VEGFC MCTP1 INHBB PHF3 FBP1 MTMR7 BRD1 EXT2 SLC15A1 RALB IFT52 SCN8A SYCP2 CLCNKB GATA6 CADM3 NKX2-5 KRTAP10-5 RCAN2 RPL17 ZBTB24 SCNN1G MICAL2 F8 DAPK1 ATP11B ADARB1 DPYSL4 DHRS7B DUSP11 PREP TNFAIP3 GALNT6 INTS8 BUB3 ECHDC2 LAYN TMOD1 FBL P2RX2 CNTN4 TASP1 PALM2AKAP2 CHN2 ABO OBI1 KIZ ARF3 SIX1 FIBCD1 SPOCD1 FAM171A1 MME CDH7 KIF23 CHST2 NTNG2 PPIL4 GPATCH8 WNT7B NMRK2 ACSL4 DUOX1 RPS6KA1 ZNF385B TTLL10 TMEM59L HEBP1 MED27 STUM LEMD3 TMEM74B FTSJ1 PDGFB PRKAG2 ASRGL1 PYY CD24 KLHDC9 TMEM260 CCDC27 ADAM23 CAPZA2 LAMB1 KCTD1 VAX1 PAPPA GALNT11 MEIS3 GCOM1 ATRNL1 GRP PAQR9 ALG14 LRIF1 S1PR5 NPHS1 AMIGO2 ZNF518B TRADD P2RY12 B3GNT4 VWA2 RGS16 RDH13 BARX2 SDC4 SNCA SPMIP5 HES2 LMNTD2 ZKSCAN4 ETS1 GCHFR SLC9A3 KRTAP10-8 CDH8 SCT GATA5 CHD5 HPF1 TMCO6 DDIT4L SKIC8 CCKBR RELN PTTG1IP CCDC178 BHLHE40 NPM2 TULP2 NOX5 KLRG2 TM9SF4 GLIS1 NRIP3 SRFBP1 LRRC4 TFCP2L1 RNF122 CBX7 NAA10 SCGB3A1 CDC73 ASIC3 MAX CLCN3 ANXA3 PCP2 DSC2 FKBP1A GPR101 SLC24A2 PITPNM1 OPRK1 PPP2R2C SLC16A12 KLK10 FBXO40 MTAP EPHB6 KRTAP12-2 NRG1 RSRC1 PLAC9 RMDN2 ZNF649 GPR6 ZNF706 CRYBA2 LAPTM4A ABCA5 CD79B DBX1 CDON DRD5 CYP19A1 BLK TENT5C SACK1H TMEM106B MATK KIF5A ALOX15B GML CCND3 SPR TIMP3 ZBTB16 SLC29A3 CYS1 PCDHB1 LMX1B TRMT10C EML4 PRDM4 COL9A2 ABHD16B DCTN2 PBX3 ZNF704 CBLN1 HPCA RFC5 RASSF5 GRB7 TGFBI TMC6 SLC12A7 GNB2 TRIB3 POU4F2 PRRG3 TRNP1 NLE1 USP33 RNF146 ABCG4 SHCBP1L CCSAP FAM3B LRRC71 FLT3 IQCH CYP46A1 MKX TOX2 NPBWR1 TLX2 BAD ZNF133 HCFC1R1 ESS2 PPT2 FOSL1 NUP58 TESC SCTR SHFL SLC40A1 NOM1 ADARB2 MPZL1 SKOR1 CAMSAP3 JPH3 HTRA3 TMCC3 ENTPD4 KMT5C COX6C DMRT3 MMP25 GLT8D2 PCSK9 TMEM176B NAE1 PRPF18 CENPE SLC6A20 SNRNP48 RAX DYNLT1 MYCN NTRK1 SREK1 ISL1 RAB6B SMNDC1 EPB41L4B ATP2C2 MEX3B NPAS1 ATP8B2 ADAMTS15 ZNG1B VAV1 TARBP1 RAB11FIP1 LHFPL4 TMEM38B TRIM62 PPARG VPS13C ADCY4 OXT NDUFA5 PDX1 FOSB NKD2 ALKAL1 MELTF DENND1A KLK4 H2AB2 SORCS2 KBTBD8 PTPN5 CXXC1 GABRD SLC39A3 ASPHD2 HPCAL4 ANKRD44 TNFRSF11A MICU3 E2F5 CDS1 CNNM1 GOLGA5 ROR2 ATP6V1B2 MSC EPHA5 WDR86 TWIST1 GUK1 TYMP H2AJ ZSCAN9 IGSF9 COMMD2 PRDM13 NAPA LHX5 SLC18A2 C1QB SOWAHA SERINC2 ACE HOXD11 PAX2 MPZ APPL2 HTRA2 KLC3 GPR62 DUOX2 NPPB VSTM2A RPRML BTBD3 UFM1 SH3GL3 USP11 ZP3 MED30 RGS9 ZKSCAN7 MX1 EGR4 LHX1 LSP1 KCNS2 CHST8 PRLHR ARHGEF5 SLIT3 USP51 SIX4 GAD2 C3orf52 PLCG2 RASD2 WDR72 CLDN11 EXOC3L2 TFDP2 CUX2 IL17REL SCFD2 ELK3 WFS1 LMX1A ZCCHC2 SPSB4 METTL17 PAXX FGF19 ERAP1 TPD52L2 RBBP7 MBIP CCDC38 GPR171 NPY2R MTNR1A SEL1L ELOVL7 COX6B2 ATXN7L2 AMOTL2 ERCC4 GABRQ SNAPC2 PPP1R13L BACE2 SUCO RHOC CLASP2 PSMB2 ANOS1 WNT10B PRKCB PPFIBP1 ABCB8 TAX1BP1 PROS1 ELAVL2 TMOD2 FGF4 SNTG2 FXYD1 CRMP1 ICAM2 LKAAEAR1 ATG5 ALOX5 NPL YIPF5 PRKCG DAD1 IMPACT TRIM67 BATF3 RPS19 C1orf159 M1AP ZNF672 OR2A1 BAMBI TBX20 SCIN ANAPC15 WBP1 GAS6 NPM1 CLMN TNFAIP8 PRAC1 WNT2 PRRT1 THADA YBX3 ESR1 RBM24 PIK3CD IKZF3 KCNMB4 FZD7 PRDM8 TRPM4 POU4F1 DGKI RNF8 KCNQ1 SHF SLC26A5 GDAP1 ARVCF NGFR CCDC171 HOXC13 RAMP3 EN2 MAL FCN2 SLC6A3 ASCL2 NOS3 MED23 MEGF8 INSRR EVL CD14 F2RL2 TUBA8 TSLIG3A TSLIG3B HS1BP3 SLC6A17 MLF1 CCNA1 FAM234B ISOC2 FASTKD2 TROAP ZNF222 SNRPB2 TMEM86A WNT6 LY6H FSCN2 KRTAP10-1 PRRG1 RNF150 KCNA6 KCNT1 GSX1 TCF7 FAM241B F2R FYCO1 SESN2 PCGF1 LURAP1L SSRP1 IGSF3 ANKK1 COL6A2 KIF1A FIGN TRHDE SGCB POMGNT2 EDIL3 USP1 SSTR4 TDRD1 GDAP1L1 LEF1 TCAIM MEF2A ADO FOXD1 GSG1L CARD10 SLC35F2 TERF1 FBLN1 TFAP2C HIGD2B SLC7A8 DDX3X RAX2 ARK2C CGNL1 SPATA6L RBP1 FAM135B ERCC1 SPC25 RPS4X CYP26A1 PRKCH PDCD6IP SLC35D3 B3GNT2 RTCB LSG1 ST8SIA6 ARG1 CBX4 ACHE CTSH CHAD BMI1 RASGRP4 SLA CADPS2 RASSF6 TMEM108 CPLX2 CCK HCST FHIP2A JPH2 CXorf38 PAX1 KLF4 ELP3 BET1 BDNF XKRX HAP1 ICAM1 ITGA5 C2CD4A NDE1 HEY1 REM1 FRMD3 CLK4 XKR7 PLAG1 ZNF267 STX11 PARD6B KLF5 IGF2R INA RTN4RL2 AKTIP ZMYM1 STX7 RORA TBC1D23 MAST4 TERT CLIC6 SDAD1 FAM78B CDCP1 FOXA2 CBX8 KCNK17 RAB28 PARD3B DEFB124 CALCOCO2 SIGIRR NDST3 WWC3 NANS PGLYRP1 EIF3F XAB2 DYNC1LI2 PSMB3 BLMH FBXO25 MLLT6 NECAP1 FOXE1 CCDC14 NBEA BCDIN3D QDPR HES7 GABRE ZAP70 SC5D LRRC3 RBM19 PPP1R12C SCN3B COL2A1 SNX27 CFAP46 RARRES2 NCOA6 ZNF396 ITIH5 MAN2B2 CD177 ITPR1 KIF3A TBR1 ZNF184 LZTR1 GDF9 CASZ1 RNF185 KCNK10 YPEL5 CABP1 ERRFI1 NAPG ADAMTS1 EEF1E1 GATA4 VPS13A MESP1 UBA1 RLF GATA2 SLC31A2 IL13 SPHKAP CACNA1B TRIM7 JAM2 NECTIN1 RAB3B LBX2 PFKFB3 DLL4 RRBP1 WASHC3 ITGB4 ALKBH8 VEZT NR2F1 CCDC66 CCNI2 GPR137 YTHDC1 TMEM266 ZNF502 ALG6 HOXA11 NOAZFP NAXD CALN1 ARID3B FAM20A UTF1 FOXL2 DHODH PHOX2A ATP8A2 ANKRD35 HOXD1 BRF2 MED14 SACK1F RLN3 ARMC8 GRK3 MAP3K9 PRMT2IP FZD10 PTPN21 P2RX5 GEMIN8 HTR7 SAMD12 GALNT9 SND1 HMX2 PLS3 FHOD3 TMEM121 SH2D2A GPR148 ST6GAL2 ETNK2 SUPT4H1 TINAGL1 CIMAP2 CACUL1 GALNT16 ARHGAP8 KIRREL3 HS3ST1 NFATC2 KCNS3 UNC45B MYO5B KCNS1 CDC37 LEPROT POPDC3 SATB1 PKD2L1 CRHR2 SYK FBXO43 SLC29A2 CAV2 WNT4 GPRC5C ELAC2 EFNA3 KRTAP10-11 TGFA IWS1 COA1 NEUROD1 DOK2 LBH RALGAPB TMEM33 C8orf34 DLG3 SPTLC1 KCNJ5 FBXO15 ASXL2 TMA16 EVX1 EPB41 ZNF599 ZNF212 PAIP1 BIRC7 LANCL2 PNPT1 CBLL1 HOXA1 MTR DYNLL2 GUCY1A2 NUDT9 DAGLA GRN HSF4 CCDC3 RTKN2 ZC4H2 ANGPTL2 RAB9A TSPAN2 TRARG1 ST6GAL1 COPS4 RGS19 PAPOLA ALDH1A3 NFKBID KCNQ3 MIEN1 FOXC2 PHLDA2 TRPC6 RICTOR NEUROD2 FOXE3 SYMPK TRAF6 TIMP2 MOGAT2 CACNA1A TRIM17 ATG9B BFSP1 HOXC12 ADGRA2 SLC24A4 NODAL YPEL2 VAMP7 GNAO1 ODF2L THRB NKX6-1 HACE1 ACTR5 PABPC1 LYSMD2 THOC6 SLC38A1 ANK3 DENND2D CTDSP1 UNC5A GLIPR2 S100G ACSS1 CSTF2T EPHA8 OCLN CEP162 DUSP9 KIF17 NIPAL3 DHX36 NPR1 SYT14 RECK ZBED4 ADRA2A HOXA10 TTC4 RBM46 TASOR POU4F3 IL11 GNG13 HSDL1 MRGPRF CAST ARHGAP10 ZBTB33 CRB3 STAMBPL1 TSEN2 ABRAXAS2 TFPI2 LHX3 ADAMTSL3 KCNA7 HACD1 MTIF3 NUCB1 SPEF1 DES LRRC32 WNT7A EFNB1 LYPD6 MBP HTR6 GRIN2C CLDN23 ADCYAP1 TLE2 EPB41L1 PIGA MED21 MORN5 MET VSIG8 KCNK4 PHIP SPICE1 TRIM36 COMMD3 LYNX1 ERLIN2 SFR1 RYR2 MDFIC TMEM109 SEMA7A RBMXL2 PRDM12 TMEM63C KCNB1 CLSTN2 TRPV4 PARD3 RSPO4 RNF111 HELT HCK KCNH8 PLPP4 LRRC36 ONECUT1 C1QL4 AMMECR1 TMEM179 CCDC85A RAB18 CNEP1R1 ABCB4 CCDC102A SLC6A4 DDX52 CXCL3 PDLIM2 KCNK6 ALS2 TMEM200A QSOX2 DIO3 STX16 NPTX2 DIRAS2 DGAT2 ITGA3 DPYSL3 RNF138 PANX2 ADAMTSL5 CYB5R2 SCAMP2 OLFM1 MACROH2A1 RUNX1 ZW10 C1QA ZIC3 MRPS35 SYAP1 TRH TMED4 GRM6 SOX7 REV1 HAPLN1 SHMT2 TPM3 ESYT3 RPP14 BBS7 ZFP3
Column: 12864_2014_6396_MOESM43_ESM.xls-promoters_and_genes-symbol
Caption: lists are presented in Additional files 35, 36, 37, 38, 39, 40, 41, 42, **43**  Additional file 43: List of bivalent promoters and associated genes (H3K4me3+/H3K27me3+) in fNSCs. (XLS 289 KB)

Genes (71): ZNF329 ZNF8 ZFP28 ZSCAN32 ZNF776 ZMYM6 ZNF350 PIGG KLHL27 M6PR IFT27 TEX9 NDUFA8 HACD2 RNF168 ZNF71 ZNF133 SLC25A40 MTMR1 ZNF260 MFF ZNF606 ZNF174 ADAR ZNF649 CALM3 SUMO3 KDM3A ZNF567 ZNF300 ZNF268 HSD17B4 NT5C3A ZNF577 ZNF221 ZNF10 MAGED4B ASTN2 SEC22A ZDHHC15 MORN5 PEG10 LSS GAS1 ZNF140 ZSCAN29 ZNF264 UGDH NDUFA12 KLHL7 ZNF613 MNS1 FNDC3A TUBGCP4 GORASP2 ZNF225 TDRD7 ZFP30 DDX27 ZNFX1 ZNF614 PDE7A ZNF566 KRABD3 HHAT HHEX ZNF793 GNG5 MORC2 ZFP37 DHX57
Column: 12864_2014_6396_MOESM53_ESM.xls-promoters_and_genes-symbol
Caption: 49, 50 and 51. Other bivalent promoter analyses are presented in Additional files 52, **53**  Additional file 53: List of bivalent promoters and associated genes (H3K4me3+/H3K9me3+) in all five cell types. (XLS 26 KB)

Genes (1265): GREM1 CALN1 SERPINA6 IL22RA2 SEPHS1 PLSCR4 ZNF233 ZNF28 C21orf58 OXA1L ASS1 PCDHGA2 F13B SIRPB1 MORC4 CLMB ZNF706 CCDC93 PCDHGA3 RYR3 TRIM44 TMPRSS5 FGD1 H2AX ZNF133 PSG9 RESF1 ZNF322 EXOSC7 HSD17B4 FNDC3A BBOX1 PPIG MRPS33 KDM3A ALDH3B1 TEX10 PRAMEF10 PDCD1 PIGG TMEM174 CTHRC1 ABCA10 TIMP3 PODXL OBP2B IRAK3 WRNIP1 GATA6 DPM1 NXF2 CEP170B RTN1 PCDHB4 HDAC4 B3GAT1 NCAPG2 IL17D RCOR1 RIMS4 ICA1 MRNIP MPP1 ARSD BCR DEFA6 EFCAB13 ZNF611 GIMAP2 TATDN2 NDUFA12 SOX30 HTR2C DMRT2 ATP9B FAM9B KRTAP10-4 NME6 PRKAR1B C9orf72 TCHHL1 PTDSS2 ZNF253 ZCWPW2 ADGRL3 SLC25A36 KIF1A F8A3 ALDH3B2 PLEKHN1 DHRS2 TEX11 ZNF793 ZNF124 CCND1 LONP2 DTWD1 CHCHD6 KRTAP10-7 KIF25 EIF4E INF2 SLC38A4 RAB28 EMP2 SLC13A5 FBXL4 ZNF649 ADAMTS7 C1orf52 ZNF566 MVB12B CYBRD1 TMEM187 RANBP17 FUT7 SHOX2 ZNF83 LY6H TAS2R19 TAS2R14 OR10AD1 PCDHA6 DNAJB13 FAM89A SUSD4 CD6 ITIH5 BLK ZNF491 CYP2J2 HSFY1 CCDC117 EDNRB MCHR2 LKAAEAR1 ZNF502 LYNX1 EPB41 NPVF MAFA KCTD13 ZNF678 SKA1 GPAM EPHX4 TP53I13 PCDHB10 EMD USF1 ZNF239 ZNF671 ERC1 TTBK1 NFYC YY1 CCNJ TDRP VN1R1 MAPK10 ZNF616 RRAS2 ZNF684 CNDP2 KRTAP12-2 RNF113B DUOXA2 XPNPEP1 PXMP2 TNS3 EIF1 FAM8A1 HOXA9 FANK1 TLR1 RPL34 ZNF623 TTC12 H1-7 ATF7IP ZFP69 RIMBP3B ZNF596 MAP7D2 SRRM4 KAT6B ZBTB21 BANF2 TDRD10 ZNF780B ZNF451 KCNB2 ATXN7L1 ZAP70 KLHL22 RBPJ ZMYM6 CREM DRC11 PFKP HAUS8 SLC38A3 CDT1 TEX9 PCDHGB4 FOXG1 INSM1 TLE4 SEC62 SYTL5 ZNF20 GMDS ZNF613 ZFP28 ZNF71 SPIRE1 RAP1GAP MEMO1 ZNF75A PARP12 STK31 CIZ1 KRTAP10-10 MTHFS ACACA PTPRA KRT25 ADAM20 MAGEB10 GORASP2 B4GALNT2 CDK10 RARRES1 KLHL27 MAFF KLF6 MAP3K7CL SSH3 UBASH3A TACC2 NRIP3 LAMA1 QTGAL PCDHA2 ARID2 OBSCN PHOSPHO2 SETD9 ZNF337 ZBP1 EYA2 CYB5A PIK3R5 RGL1 NTRK2 ZNF439 PCDHB2 DCAF4L2 PHLDB2 KRTAP5-7 SLCO1A2 UTS2B TRIM25 GPC4 BDNF PLET1 CLIC5 ZNF174 PCDHA3 PCDHGB1 KRTAP10-6 HOXC5 FGD3 DUOX1 ATG4B ZNF225 TMEM184B KAT6A HHEX TESMIN PSEN2 DUOXA1 CIMAP1B F8A1 HIVEP1 CARD11 NRAP CCNT1 MAMLD1 SEC14L1 CPM UGDH SUMO3 USP46 ABCG1 MIEF2 ZNF23 C10orf53 PACRG PLCB2 CUL2 SNAP91 ZNF761 MSRA ZNF177 GUCY2D DLL1 AKR7L AKR7A3 TDRD3 EIF5A2 REPS2 ZSCAN32 KRTAP10-5 FAM135B POU3F4 DAP3 ORC4 SH3YL1 CMIP USP40 SPATA31H1 KCNK10 KRTAP1-3 IFIT2 RPL23A PCDHA7 SELP PCDHB6 ZNF571 DEK PLAA HCFC1 ZNF667 UTS2R NAXD CYSLTR2 GPR17 PRKCZ TJP1 GBX2 RAB34 FLNA TDRD7 KDELR2 ZNF189 CHST11 CTLA4 TYMP NPSR1 HPCAL1 ZNF345 DUSP22 ZNF454 DACT2 RABL3 ZFP69B DYNLT3 CWC25 PCMTD1 TMEM132D TMUB1 ASTN2 CERCAM SMC1B SLC9A4 MSRB2 ERICH1 CCNT2 GNG5 ZNF260 PCDHGA7 RARRES2 MMP23B ACMSD RCAN1 ZNF605 TAF4 HAPLN1 ZNF350 CSF2RA ANKS6 EEF1A1 SHMT1 ZNF329 DEAF1 RSRC1 AKAP6 TAF7 SLC22A1 SDR42E1 NFKBIE LIMD2 GRM4 SLC16A14 PCDHGC4 GSDME NUDT3 HYAL4 ZFYVE9 PCDHA11 KRTAP10-8 LRRC38 WASHC1 MXRA7 CEP170 HACD2 MTF2 KCNMB3 CYP27A1 CFAP263 H3C10 RNF168 PROM1 TENT5D PPP1R1B TXNRD2 IFT27 SLC66A2 ZSCAN29 ZNF432 PI4K2B ZMYM2 CCDC92 ZNF471 DDX27 ZNF772 ZNF445 SLC36A1 MFF CUX1 PPDPF ARC PRKN ENOSF1 SULT1C3 PUM2 CDK5R1 GUCY1B1 CLOCK ZFP42 SYN1 GNRH2 DNAJC4 C6orf62 HDC RAD21 DNAJC1 CST11 FBXL3 ZNF221 ACTL8 ZNF12 CALY TSGA13 SEC22A INTS6 LRP2BP ZPBP2 TADA2A SLC5A9 KCNT2 PCDHA10 TXN ZZZ3 TOX2 DHX57 TNRC6C VEGFB JAKMIP1 C11orf68 EEPD1 FLYWCH2 BCL11A PCDHB7 PRDM2 FTHL17 PDGFB MNS1 BDKRB1 RPS6KA6 HOXB4 EFNB2 PCDHGB6 GOLGA2 CCL4L1 ZNF274 NSMCE4A LSR RIMBP2 RIMS3 PCDHGA10 BOK HTR5A HLF CASP1 CDH4 LGR5 OPN1SW GRM6 PCDHGB7 TAS2R4 RDH16 ZNF468 LCN6 TAS2R46 ASXL2 ZNF418 ELK1 C20orf141 PCDHA8 LRRTM3 WASF3 ZCCHC12 JAG2 SLC37A1 SFT2D3 PLD1 RAPH1 OR2AT4 GAS1 UBALD1 H4C8 WDR59 RAB27A GCAT PGBD5 TMEM14C MYO1B CCS BRF1 TTC3 TFAP2A CDIN1 CHRFAM7A UCP1 ZNF599 TUBGCP4 XKRX TAS2R39 ZNF718 CHML OSBPL8 SUV39H2 DPP4 SYN3 OR3A1 KLF8 RPP30 PRSS38 CHST12 LPAR6 S100A7A SLC25A24 SSUH2 OS9 PCDHGA1 FAM76A PICALM AXIN2 PGCKA1 SACK1G PRR23E FOXL2 NCOA1 ZNF441 PCDHGA5 FEM1C PPP1R2C BPIFA2 ZNF606 SCRN1 UGT1A3 KIF12 PASD1 SACK1A KLHL13 DNPEP GINS1 SLC41A3 BAAT TBX2 IPCEF1 ZNF567 NKTR FTMT CCR7 PTPRH GGH ZNF426 PLCE1 PCDHA1 BRD1 NET1 OR10H4 TNFRSF8 TLCD1 MAP4K5 SLCO2B1 MORC2 TBX3 PCDH19 TAS2R31 MTMR1 PDIA2 SLC67A1 CD7 ZIC4 AMN ABCA5 RHOXF2 ESR2 COX8C KSR2 SMYD2 GGCT ORC5 SLAMF7 LCE1F POU3F3 PCDHGA8 IL36RN RNF122 ASIC5 LRRC45 BTBD6 KCNA3 RUNDC3A BMP4 KYAT1 SPARCL1 SLC7A10 ABCA2 OR5B3 AUH KDM3B PCDHGA11 SAGE1 FBXO39 SLC2A7 NAV2 ZNF669 MRGPRD QRICH2 PKNOX1 CCL13 TEX101 EIF2AK3 ZSCAN5A CCDC83 KYAT3 SESTD1 FAM89B SCCPDH ZNFX1 ZNF8 PLCZ1 PRKCH RASSF8 DEFB128 KRTAP10-11 ZNF268 PCDHGC5 CALCB TMPRSS12 ZNF34 SAMD13 KCNIP1 SKOR1 PCDHA5 MAPT TNFRSF11A RNGTT PI4KA APOL2 BEND2 ARHGAP8 ACOT13 ATP13A4 ITGA2 GNAL PHOX2B DHRS4 KRTAP5-10 RCOR2 TRIM38 DUSP14 WNT7B ZNF607 PFN4 ADAM18 MAP3K11 CEP70 NNAT TRAF6 KLHL7 SLC22A16 RIC1 CTDSP2 GSTM5 PM20D1 IKZF3 JADE1 KCNK4 CYP2C19 THAP4 MNDA ALDH1L2 AP2A2 KCNH8 TAS2R41 OR1B1 PRKCI CMTM8 IL2RB CLEC4M FCN1 TRIM71 FASTK RFX5 SLC25A2 RGS19 CFAP107 CLRN1 OR4K17 ZNF117 LRRC34 SHE ADAP2 JADE3 ANOS1 ZFP37 MLNR OR2L8 SEMA7A HDLBP MACROD2 PSMD11 LSS ZNF22 LIPA SRI ZNF501 KIAA1586 WNT9A GTF2E1 ZNF582 DEFB134 LMX1B MAGEC3 ZNF614 SLC44A3 ACSM3 CRIP1 PLAAT5 ZNF141 ZNF555 NIPA1 ZNF500 IL1R1 ERAS ADCY1 MORN5 ZNF134 YWHAQ CFAP61 ADAR PCDHA13 C3orf22 C17orf78 PCDHB3 KDF1 PTK2 SSTR1 SH3BP2 ITPRID1 YTHDF2 DCAF17 P4HA3 FOXN3 CHST15 SYCE1 SPOCK1 RPL39L ZNF285 AGAP1 REEP1 TRIM67 ZNF229 SIGLEC5 CLN6 OPN3 PLCG1 TMEM205 OAS1 IGFALS ST3GAL5 PITX2 PXK EPO RAPGEF1 CELF2 TNS1 ZNF577 AK7 TPMT AGPAT3 USP44 CERS6 HMGA1 PCDHGA4 GSDMC NRBP2 SLC35G5 FGF2 NHLRC2 ESR1 ZNF2 OSGIN2 NOS3 OR1L4 MEGF10 TRPT1 ST6GALNAC1 BPIFB2 TMEM219 FAAH RBP2 LAMA5 FGFRL1 PDE4B CDA STOX2 ZNF415 TNK1 ZNF560 PIK3R1 ABCC11 PPARA PLA2R1 TRIM48 OTUD6A ABO OPRL1 NLRP5 LAYN SLC5A8 CDCP1 XYLB SLC22A12 DACH1 DICER1 CASP4 ADGRE1 EXO5 STK33 PCDHAC2 SPESP1 FGFBP2 KRTAP5-9 CSPG5 KHK ATG9B DISC1 RFX7 ZNF146 TEKT4 XYLT2 DOK6 IL36B MIA2 ZNF664 HSD3B1 ANKRD33 CD55 YPEL3 ADGRA3 HEBP1 PDE6B RIPOR2 GIMAP1 SPATA31A7 MLC1 KTN1 RAPGEF4 ASCL1 ZSCAN18 INHBB KLHL3 ERI2 BTNL8 GOLGA3 PCDHGB3 FAM181A PTPRG GPR50 DPP6 C1GALT1 PCDHB12 FAM174B MYL10 ZNF493 CLEC10A CSF2RB RTP1 ZNF404 ZNF677 CDYL FOCAD SH3BP5 IFT88 IL21R RAB4A MEF2A MYBPC3 PCDHB5 AGGF1 DEFB118 LRRC3 KNDC1 ACP1 PLCH2 POLE CPA1 M6PR TMEM176A BBS9 ATG16L2 RTCA CCDC87 RASA3 HEXD NEUROG1 PCDHB8 SALL1 LGI2 SEMA6A PCDHGB2 ARHGAP28 DDHD1 AADAC PAGE2 DNAJC5 TGFBR1 ZNF544 IRAK1 GALR1 PLN MRPS26 GPR82 CALM3 CFHR4 VLDLR CNMD KLRC1 CNR2 RGMA KIF5C NDUFAF2 PDCD7 UBE3A KRTAP10-9 FAM174A AGT AGRN GPR157 TMEM45B TSBP1 DNAH9 CLDN2 MPZL1 UTP14C ZNF354C COL4A4 MIF KCNQ1 MRPL50 NPTX1 BCL7A FERMT3 ZNF658 ERLIN1 AQP10 FOXE1 CYP2E1 NEUROD1 HOXB3 LYPLA1 ZNF776 SLC2A10 IMPDH1 ACACB PCDHA12 SLC25A40 ZNF624 SYDE1 SLC2A9 CCNC CYP17A1 FBN3 ZNF676 RTL6 GNG4 TOLLIP DNM1 NEK8 MMEL1 PAPOLB TDP2 SLC35F3 SERPINA9 HTRA2 PSD3 AKR1D1 NUDT22 FSTL1 SRC NT5C3A TYMS UGT8 OTOA ODC1 ZNF300 SLC9A7 MAGED4B XCR1 GPR137 BARD1 KRTAP12-4 PCDHGA12 UGT1A5 ADA AHDC1 ST3GAL4 SCRIB BAD FABP5 FGGY SPATA19 CD276 KIFAP3 ADAMTSL3 MAEA ZNF470 OTX2 SENP5 ARFGAP2 LYVE1 SLC52A3 RBM33 IFT54 KRABD3 COL4A3 SHOC1 RASL11B NKX6-1 ERCC6 HSD17B12 ARHGDIG ADCY4 PCDHB14 TMEM176B ANP32D TEDC1 H1-0 KLHL25 PEG10 TP53RK PCDHB13 DNAJC12 KRTAP10-1 PRSS3 RPH3AL FGF1 CCDC190 PCDHB16 ZNF32 ZNF610 BUD13 KRTAP10-12 BANK1 LRRC71 SEMG1 ALKAL1 B3GALT5 CNGA3 BTAF1 OR2L13 ZNF615 ITGB1 TCTN3 ZNF540 MATN3 ZNF512 CACHD1 KDSR AMOTL1 GLT6D1 APOL3 PTPDC1 CHRNG ZNRD2 LIMS2 CYP46A1 RDH14 LCE3E RFLNA GALNT2 MAN2A1 PCDHGB5 ZNF813 LRCH1 TMEM80 LRPAP1 SIM1 C19orf18 LY9 MOCS3 OR10H3 CCDC15 LEP DLGAP1 RPS6KA5 PDGFRL B3GNT2 PCDH7 SCN5A CAPZA3 CCM2 DMBX1 RGS20 SMARCA1 ZNF660 PCDHGA9 CDIP1 JUN ZNF93 PCDHA4 ZNF264 MGAT4C NELL2 DEPDC1 HHAT CCN6 ZNF33A PGBD3 ZNF140 P2RX2 PCDHB11 FAM184A NOX5 CARHSP1 SF1 KCNS1 DHRS4L2 LITAF PRSS54 CMTM3 UNC93B1 ANKRD34B SYT13 RB1CC1 CIB3 LACTB SFTPD REV3L ZNF747 ZNF559 CATSPER2 EI24 NUDT11 UGT1A7 ZDHHC15 RTL5 EGR3 ZNF256 AKR1C3 BARHL2 SFT2D2 GIMAP5 PCDHB9 PIGZ MFAP3L ITPKB TIGD7 GSE1 GLRA1 ILDR2 RGS22 SERHL2 APOL6 PCDHGC3 TIMP1 PCDHGA6 ENTREP1 SPATA31A1 NXPE2 CHD5 CERS5 HIVEP3 PTCHD1 NTSR1 ARHGAP32 TAS2R20 LSM14B ST8SIA6 SUN5 ZNF10 THNSL2 RIC3 TMEFF1 TBKBP1 MME MTRF1 ANXA11 CCDC91 TAS2R50 CANT1 HOXD8 MYO18B PDE7A FAM110A SCMH1 BOLL NDUFA8 CFAP43 FRG1 CTNNA3 HUS1B OR1D2 WNT10B CHD7 KRTAP10-3 ZNF490 PAGE3 KIRREL3 ZFP90 HSPA2 PCDHB15 FSHB KCNMB4 PAK5 TLR6 UBTF EN2 JPH3 KLKB1 ZFP30 MARCKSL1 SLC15A1 STH OR3A3 PLEKHS1 POMK KCNG2 ERCC8 SAMD9 NLRP8 CMKLR2 MEST ZNF347 PLEKHA5 GABRA5 ZNF528 CDC26
Column: 12864_2014_6396_MOESM20_ESM.xls-promoters_and_genes-symbol
Caption: fNSCs. Full datasets are present in Additional files 14, 15, 16, 17, 18, 19, **20**  Additional file 20: List of promoters and associated genes that are H3K9me3+ in all five examined cell types (4 BTSC types and fNSCs). (XLS 194 KB)

Genes (385): H3C3 ERCC8 H3C1 WAC CUL2 CHML HAND2 PCDHGA3 ZIK1 NDUFA8 USP29 M6PR THAP5 ZNF667 COMMD5 C10orf88 ZNF678 PCDHGB5 RARRES1 ZNF26 JPH3 ZNF71 PCDHGC3 EDRF1 ZNF133 CERS6 ZNF548 ZDHHC15 PCDHB7 XRCC2 METTL22 TIGD1 SUSD4 DHX57 LIPA ZNF248 ZNF14 ST8SIA6 PCDHGA7 ZNF140 LONP2 ZNF174 ELAVL2 RAD21 KLHL27 COL4A4 ZNF565 ZNF546 SREK1 PRRX1 TP53RK LZTR1 EIF5A2 ZNF221 DYNLT2 ZFP2 SLC13A5 CIAPIN1 GALNT9 PCDHB12 ZNF512 ZNF180 ZNF793 ADA PCDHGA4 SPACA5 PDE7A ZNF668 HHAT ZNF596 ZNF614 ZNF502 ZNF85 RABL3 ZNF34 CCDC82 ZNF582 PCDHB2 ZNF17 MAGEB10 GORASP2 ZNF20 THBS2 ZNF691 H4C8 CTDP1 OR2T1 PRKCH ORC5 MED31 ZNF182 MAN2A1 ZNF471 MIS12 ZNF2 LAMC3 GOLGA3 HSD17B4 PEG3 KRABD3 ZNF287 PCDHGA11 KIF1A PCDHGA10 ZNF41 ZSCAN29 ZFP28 PCDHGC5 TEX9 ZFP69 ZFP37 EMC7 ZNF10 RALGPS1 PCDHGC4 DCAF17 RPL34 EPM2AIP1 SMYD2 AMN1 DDX27 ATP9B SLC25A2 PCDHGB3 ZNFX1 JAKMIP1 TDRD7 ZNF567 ZNF665 RNF168 PGAM5 ZNF420 ZNF790 DRD5 ERCC6L2 HMCN1 ZSCAN32 PRDM2 SLC66A2 ZNF12 ESR2 ZNF234 ZNF300 PCDHB14 SEC22A ACP1 NKX3-2 ZNF585B ZNF253 ZNF613 ZNF649 CNOT6 RTCA ZNF571 GLYR1 CTHRC1 SNRPN SEC62 TUBGCP4 YPEL3 ZCWPW2 CLCN7 RTL5 LRRC8B ZNF615 PGBD4 HHEX KIAA1143 ZNF177 MNS1 ZNF577 KCNC2 GGCT MACROD2 DDX24 ZNF32 HDLBP CDPF1 CLIC5 PCDHGB2 UGDH NDUFAF2 FN3K PLAGL1 AIFM3 PCDHGA2 ZNF708 TMEM218 ZNF227 MORN5 ZNF345 ZFP30 MAGED4B JRKL CDK10 FNDC3A NT5C3A ZNF772 SH3YL1 ZNF585A ZNF264 CYB5A SUMO3 ZNF112 EIF4E3 PCDHGA9 FAM89A RDH14 PIGG DAP3 SLC6A3 ZNF230 MEGF10 ZNF382 MMP24 ZFP14 USP44 DSC3 OR5D18 ZNF572 CLNS1A ZNF597 PTOV1 PCDHGB1 PODXL ZNF28 MCM9 ZNF222 ZNF599 TCTN3 TMEM205 ZSCAN1 ABCC11 ZNF559 NTRK2 BNIP3L SPICE1 MPHOSPH6 ZNF646 PITPNM3 UVSSA BCL7A ZNF566 CMTR2 PCDHGB4 COL4A3 ZNF607 ZNF24 ZNF684 ZNF75A ACOT13 MLH1 ZNF350 MPP1 KDELR2 ZNF268 PUS7L TAF7 ERAS ZNF266 ZNF226 KIFAP3 TDP2 ZNF155 FANK1 HOXA9 PCDHGA6 PCDHGB6 COPS8 TCERG1L MFF OR2L8 REEP1 DACT2 ZNF37A HOXD3 ADARB1 TOP3A RFX5 MIF IFT27 MRPL50 ZNF7 GNAS PCDHGA12 GAS1 ZNF416 ZNF30 CRYZ ZNF547 ZNF225 FAAH CALM3 ZSCAN18 ZNF606 CLDN12 IRAK4 ZNF791 ZNF189 BRWD3 COQ9 C21orf58 ZNF239 GTF2E1 ZNF616 PCDHGA5 LRRC34 H2BC3 SLC25A40 SCN5A IMPDH1 EIF4E2 ZNF671 RIMBP3B GRM6 ZNF146 KPNA4 ANKRD28 LSR OR2L13 ZNF83 TRAPPC2B HSDL2 SLC7A10 ZIM2 NSMCE4A ZNF670 S100B PEG10 OXA1L ZNF776 ZNF329 PCDHGB7 ZNF529 AGPAT5 GNG5 ZMYM6 MRPS33 GGH MTMR1 HTR2C CEP43 SMCR8 ZNF544 NDUFA12 ZNF426 ADAR SYDE1 FLYWCH2 ZNF718 HACD2 RAPH1 PCDHGA8 ZNF677 ABCG1 LSS ASTN2 ZNF573 TMEM14C ANGPTL2 RBPJ DNAJC3 CYBRD1 GNAL RAB9A GPR50 USP46 MORC2 KDM3A PCDHGA1 TTLL9 TTI1 ZNF235 ZNF8 ZNF284 SPACA5B CELF2 IFI27L1 H4C1 KLHL7 TIGD7 H4C13 GINS3 ZNF260 MXRA7
Column: 12864_2014_6396_MOESM38_ESM.xls-promoters_and_genes-symbol
Caption: in a single promoter. Detailed lists are presented in Additional files 35, 36, 37, **38**  Additional file 38: List of bivalent promoters and associated genes (H3K4me3+/H3K9me3+) in B25 cells. (XLS 64 KB)

Paper: PMC4155105 (part 2 of 8)
